Source: Rummagene, which extracts columns of genes from supplementary tables. Genes are given as human symbols even where the study used another organism, and not in the table's order.

Genes (7): KIFAP3, KIF2A, CASK, AMER1, CTNNB1, DLG1, AXIN1
Column: mmc1.pdf-0-APC

Paper: PMC11617872
